Paper: PMC3364855
Gene lists read by software from the paper's tables and supplementary files (Rummagene). Names were converted to human gene symbols, whatever the organism studied; row order is not kept.

Column: 1471-2407-12-101.nxml--Unnamed_1
Caption: Neuroblastoma cell line SK-N-AS was used to screen a siRNA library against 4**1**  The common enhancer genes that potentiated the effect of topotecan from three screensTNFAIP1TNFAIP2TNFSF12TNFSF5TP53TRAF1TRAF6WDR3YWHAZ
Genes (9): F2R, BOK, STK3, MCL1, TNFRSF10D, MMP9, CDKN2A, TP53BP2, CDKN2D

Column: 1471-2407-12-101.nxml--Unnamed_2
Genes (9): BCL11B, CARD10, CARD14, BCL2A1, BNIP3, BIRC3, BBC3, CLU, CASP9

Column: 1471-2407-12-101.nxml--Unnamed_3
Genes (9): DAP, CNTF, GPX1, DUSP7, FAF1, HSPE1, ERCC6, DNASE1, DOCK1

Column: 1471-2407-12-101.nxml--Unnamed_4
Genes (9): CARD18, IGF1, LTB, MAP3K14, IL10RB, MAP2K6, NOS3, IL1B, MYB

Column: 1471-2407-12-101.nxml--Unnamed_5
Genes (9): SFRP5, PTGS1, PDCD2, RAD23B, TIA1, PRF1, RB1, PIK3C2G, PRDX5

Column: 1471-2407-12-101.nxml--Unnamed_6
Genes (9): TRAF1, TRAF6, CD40LG, WDR3, YWHAZ, TP53, TNFSF12, TNFAIP1, TNFAIP2
